Gene lists read by software from the paper's tables and supplementary files (Rummagene). Names were converted to human gene symbols, whatever the organism studied; row order is not kept.

Genes (482): A1BG A2M A2ML1 A4GALT ABCA1 ABCC2 ABCC6 ABCD1 ABCG5 ABHD1 ABHD14A ABHD17B ABL2 ABTB2 ACACA ACAD9 ACADM ACADVL ACAN ACAT1 ACBD4 ACE ACE2 ACHE ACKR2 ACKR4 ACOD1 ACTB ACTG1 ACTL10 ACTN2 ACTR1B ACTRT3 ACVR1C ACVRL1 ADA2 ADAM12 ADAM15 ADAM19 ADAM32 ADAM8 ADAMTS1 ADAMTS15 ADAMTS2 ADAMTS4 ADAMTS6 ADAMTSL4 ADAR ADAT3 ADCK5 ADCY4 ADCY5 ADCY6 ADGRE1 ADGRE2 ADGRF3 ADGRG2 ADGRG3 ADH1B ADH6 ADI1 ADIRF ADISSP ADM ADM2 ADM5 ADNP2 ADORA2A ADPRM ADRB2 ADSS1 AEBP2 AEN AFF2 AFF3 AGAP6 AGBL3 AGT AGTR1 AGTR2 AHCY AHR AHSP AIDA AIF1L AIM2 AKAP12 AKAP17A AKAP7 AKR1B1 AKR1B10 AKR1C1 AKR1C2 AKR1C4 AKT1 AKT1S1 ALAS1 ALAS2 ALB ALDH1A1 ALDH1A2 ALDH1L2 ALDH3A1 ALDH3A2 ALDH3B2 ALDH4A1 ALDH8A1 ALG1L2 ALKBH3 ALOX5AP ALOXE3 ALPK3 ALPL ALS2CL ALX3 AMBP AMBRA1 AMH AMHR2 AMOTL2 AMPD3 ANGPT1 ANGPTL2 ANGPTL4 ANK1 ANK2 ANK3 ANKAR ANKDD1B ANKK1 ANKRD1 ANKRD12 ANKRD22 ANKRD23 ANKRD33B ANKRD35 ANKRD45 ANKRD49 ANKRD55 ANKRD9 ANKS4B ANLN ANO8 ANPEP ANTXR2 ANXA10 ANXA13 ANXA2 ANXA3 ANXA9 AOC2 AOC3 AOX1 AP1G1 APBB1IP APBB3 APC2 APCDD1L APLP1 APLP2 APOA1 APOA2 APOBEC3A APOBEC3B APOBEC3F APOBEC3G APOC1 APOD APOE APOH APOL1 APOL2 APOL3 APOL4 APOL6 APOM AQP3 AQP9 ARAP3 ARC ARG2 ARHGAP10 ARHGAP19 ARHGAP25 ARHGAP29 ARHGAP30 ARHGAP33 ARHGAP40 ARHGEF15 ARHGEF16 ARHGEF4 ARID3B ARID4B ARID5A ARK2N ARL14 ARL2 ARL3 ARL5B ARMC12 ARPIN ARRB1 ARRB2 ARRDC2 ARRDC3 ARRDC4 ARSI ARSL ARTN ASB1 ASB9 ASF1B ASIC4 ASNS ASPM ASXL2 ATAD5 ATF3 ATF4 ATG13 ATG14 ATG16L2 ATG4B ATG9B ATOH8 ATP10A ATP12A ATP13A3 ATP13A4 ATP13A5 ATP2A1 ATP4A ATP5F1D ATP5F1E ATP6V0A2 ATP6V0A4 ATP6V0E2 ATP6V1C2 ATP6V1E2 ATP6V1G2 ATP7B ATRX AURKA AURKB AVIL AVPR1A AXDND1 AXL AZI2 AZIN2 B2M B3GALNT1 B3GALNT2 B3GNT2 B3GNT5 B3GNT7 B3GNT8 B4GALNT2 BAALC BAAT BACH1 BACH2 BAG3 BAHCC1 BAHD1 BAIAP3 BANK1 BAP1 BASP1 BATF2 BAX BBC3 BBOX1 BCAM BCAS1 BCAT1 BCL10 BCL2A1 BCL2L1 BCL2L11 BCL2L13 BCL2L14 BCL3 BCL9L BCOR BCR BCS1L BDKRB1 BDKRB2 BECN1 BEND2 BEST1 BET1 BEX2 BHLHE40 BHLHE41 BHMT2 BICC1 BICDL2 BID BIK BIRC2 BIRC3 BIRC5 BIRC7 BLCAP BLM BLNK BLZF1 BMAL2 BMF BMP2 BMP4 BMPER BMPR2 BNIPL BPGM BPIFB3 BRCA1 BRCA2 BSG BSPRY BST1 BST2 BTC BTG1 BTG2 BTLA BTN2A1 BTN3A1 BTN3A2 BTN3A3 BUB1B C10orf95 C11orf68 C11orf91 C11orf96 C12orf57 C15orf61 C15orf62 C17orf67 C19orf18 C19orf81 C19orf84 C1D C1QBP C1QTNF1 C1R C1S C1orf162 C2 C20orf204 C21orf58 C2CD2 C2CD4A C2orf66 C3 C3AR1 C3orf18 C3orf38 C3orf52 C5 C5AR1 C6 C6orf58 C6orf62 C8A C8G C9orf152 CA1 CA13 CA2 CA5A CA8 CA9 CAAP1 CAB39 CABLES1 CACFD1 CACHD1 CACNA1A CACNA1G CACNG4 CADM2 CADPS2 CALB1 CALCRL CALHM5 CALHM6 CALML5 CALU CAMK1 CAMK2A CAMK4 CAMSAP3 CANX CAPN12 CAPN14 CAPS CARD11 CARD14 CARD16 CARD9 CASP1 CASP10 CASP3 CASP5 CASP7 CASP8 CASP9 CASTOR1 CASZ1 CAVIN1 CAVIN2 CAVIN4 CBFB CBLN2 CBR3 CBX2 CBX4 CC2D1B CCBE1 CCDC116 CCDC117 CCDC121 CCDC13 CCDC144A CCDC154 CCDC17 CCDC174 CCDC18 CCDC24 CCDC34 CCDC50 CCDC60 CCDC62 CCDC73 CCDC74A CCDC74B CCDC78 CCDC81 CCDC85A CCDC88B CCDC9 CCER2 CCL1 CCL11 CCL15 CCL19 CCL2 CCL20 CCL21 CCL22 CCL26 CCL27 CCL28 CCL3 CCL4 CCL5 CCL7 CCL8 CCN2 CCN4 CCN5 CCNA1 CCNA2 CCNB1 CFAP184 CFAP263 COXFA4L3 DNAAF19 FIRRM LIAT1 NICOL1 PEX39 PIERCE1 PRMT2IP RIMOC1 SPMIP1 SPMIP6 ZC3H11D ZNG1F
Column: Table1.XLSX-Table_S2-Unnamed_1
Caption: Click here for additional data file

Genes (487): CCNB2 CCND1 CCND3 CCNG2 CCNL1 CCNP CCNT1 CCNT2 CCR5 CCR6 CD109 CD14 CD160 CD163 CD1C CD2 CD200R1 CD226 CD247 CD274 CD28 CD300LB CD34 CD37 CD38 CD3D CD3E CD3G CD4 CD40 CD53 CD55 CD68 CD69 CD80 CD82 CD83 CD86 CD8A CD8B CD96 CDA CDC14A CDC25A CDC25C CDC42BPG CDC42EP2 CDC42EP3 CDC42EP4 CDC45 CDC6 CDC7 CDCA2 CDCA3 CDCA5 CDCA7 CDCA7L CDCA8 CDCP1 CDH10 CDH16 CDH17 CDH3 CDH5 CDH6 CDHR1 CDHR5 CDK1 CDK17 CDK5 CDK5R1 CDK5R2 CDKL3 CDKN1A CDKN1B CDKN1C CDKN2A CDKN2AIP CDKN2C CDKN3 CDT1 CDYL CDYL2 CEACAM1 CEACAM3 CEACAM5 CEBPA CEBPB CEBPD CELF1 CELF6 CEMIP CEMIP2 CENATAC CENPA CENPE CENPF CENPI CENPM CENPO CEP128 CEP131 CEP55 CEP68 CEP85L CERCAM CERS3 CERS4 CES1 CES3 CFAP20 CFAP36 CFAP43 CFAP45 CFAP53 CFAP70 CFAP97D1 CFB CFD CFH CFI CFLAR CFP CGAS CGN CH25H CHAC1 CHCHD2 CHD2 CHD5 CHFR CHI3L1 CHI3L2 CHIC2 CHMP2A CHMP2B CHMP3 CHMP4A CHMP4B CHMP4C CHMP6 CHMP7 CHPF2 CHRNA5 CHST11 CHST13 CHST2 CHTF18 CHTF8 CHUK CIART CIDEC CIITA CISD2 CISH CIT CITED2 CKMT1B CKMT2 CLC CLCA4 CLCF1 CLDN1 CLDN16 CLDN2 CLDN3 CLDND2 CLEC10A CLEC12B CLEC18B CLEC4A CLEC4C CLEC4D CLEC4E CLIC2 CLIC4 CLIC5 CLK1 CLK4 CLMP CLN6 CLSPN CLTRN CMPK2 CMTM7 CMTM8 CMTR1 CNFN CNIH2 CNKSR3 CNOT4 CNP CNTD1 CNTN1 CNTN3 CNTN4 CNTNAP2 COA1 COBLL1 COL11A1 COL13A1 COL15A1 COL17A1 COL18A1 COL21A1 COL25A1 COL26A1 COL27A1 COL2A1 COL4A1 COL4A2 COL4A4 COL6A1 COL7A1 COL8A1 COLEC11 COMTD1 COQ8A CORO1A CORO2B CORO6 COX10 CPA4 CPAMD8 CPEB2 CPEB3 CPLX2 CPM CPN1 CPN2 CPNE4 CPPED1 CPVL CPXM2 CRABP2 CRB3 CRCT1 CREB5 CREBRF CREG2 CRELD1 CRELD2 CRIP1 CRIP3 CRISP3 CRISPLD2 CROT CRP CRTAC1 CRTC2 CRY1 CRY2 CRYAB CRYBG1 CRYBG3 CRYM CSF1 CSF1R CSF2 CSF3 CSF3R CSGALNACT1 CSGALNACT2 CSKMT CSNK1A1 CSRNP1 CSRNP2 CST2 CSTA CSTB CTAGE1 CTCF CTDSP2 CTH CTLA4 CTNNBL1 CTNND2 CTR9 CTRL CTSB CTSD CTSL CTSO CTSS CTSV CTSW CTSZ CTU1 CUBN CUL2 CWH43 CX3CL1 CXCL1 CXCL10 CXCL11 CXCL12 CXCL13 CXCL14 CXCL16 CXCL17 CXCL2 CXCL3 CXCL5 CXCL6 CXCL8 CXCL9 CXCR1 CXCR2 CXXC5 CXorf38 CYBA CYCS CYFIP2 CYLD CYP11A1 CYP19A1 CYP1A1 CYP1B1 CYP24A1 CYP26B1 CYP27A1 CYP27B1 CYP2B6 CYP2J2 CYP3A4 CYP4F11 CYP4F12 CYP4F3 CYSRT1 CYTH4 CYTL1 DAB2IP DACH1 DACT1 DACT2 DAD1 DAPP1 DBP DCAF4L1 DCDC1 DCDC2 DCHS1 DCK DCLK1 DCLRE1C DCP1A DDC DDI2 DDIT3 DDIT4 DDN DDO DDOST DDT DDX11 DDX3X DDX5 DDX60 DDX60L DECR2 DEDD2 DEGS2 DENND11 DENND3 DEPDC1B DEPDC7 DEPP1 DEPTOR DGAT2 DGKQ DHCR24 DHDH DHFR DHRS9 DHX58 DIAPH3 DIO2 DIPK1B DIRAS1 DISP3 DLC1 DLK1 DLL1 DLX2 DLX3 DLX5 DMD DMRTA2 DNAAF1 DNAH12 DNAH17 DNAH2 DNAJA1 DNAJA4 DNAJB1 DNAJC12 DNAJC27 DND1 DNHD1 DOCK6 DOK3 DOK4 DPEP1 DPH7 DPM2 DPP4 DPYD DPYSL3 DPYSL5 DRAM1 DRD1 DSC3 DSEL DTL DTX3L DTX4 DUOX1 DUOX2 DUOXA2 DUSP1 DUSP10 DUSP2 DUSP4 DUSP5 DUSP6 DUSP8 DYNLT2 DYRK2 DYRK3 DYTN E2F1 E2F2 E2F8 EBLN2 ECM1 ECM2 ECSIT EDARADD EDC3 EDC4 EDEM2 EDIL3 EDN1 EDN2 EDNRA EFCAB12 EFCAB7 EFNA1 EFNA3 EFNA4 EFNA5 EFNB2 EFS EGFLAM EGFR EGR1 EGR2 EGR3 EHD1 EHD4 EIF1 EIF1AX EIF1B EIF2AK2 EIF2S1 EIF2S2 EIF2S3 EIF3A EIF3B EIF3C EIF3CL EIF3D EIF3E EIF3F EIF3G EIF3H EIF3I EIF3J EIF4A2 EIF4E EIF4E2 EIF4EBP1 EIF5 ELF1 ELF3 FBXW10B RIGI
Column: Table1.XLSX-Table_S2-Unnamed_3
Caption: Click here for additional data file

Genes (462): ELFN2 ELK1 ELK3 ELK4 ELL ELN ELOB ELOC ELOVL7 EMC9 EMCN EME1 EMID1 EMP1 EMP2 ENAH ENC1 ENDOU ENGASE ENHO ENKUR ENPP1 ENPP4 ENTHD1 ENTPD6 ENTPD7 ENTR1 ENTREP2 EP300 EPAS1 EPB41L3 EPB42 EPC1 EPGN EPHA1 EPHA4 EPHB3 EPHX1 EPHX3 EPM2AIP1 EPN3 EPPK1 EPS8L3 EPSTI1 ERAP1 ERAP2 ERC2 ERCC6L EREG ERF ERG ERN1 ERV3-1 ESAM ESF1 ESM1 ESR1 ESRRB ETFB ETS1 ETS2 ETV3 ETV7 EVC2 EVI2B EVPL EXO1 EXOC3L1 EXOC3L4 EXOC6B EXOSC7 EXPH5 EXTL2 F12 F2RL2 F2RL3 F3 F5 FA2H FADD FADS1 FAM107A FAM107B FAM111B FAM117A FAM131C FAM149A FAM161A FAM167A FAM171A2 FAM174C FAM177B FAM20C FAM222A FAM241A FAM25A FAM32A FAM43A FAM53C FAM76B FAM90A1 FANCA FANCB FANCG FANCI FAP FAS FASN FBF1 FBLL1 FBXL14 FBXO2 FBXO32 FBXO44 FBXO48 FBXO6 FBXW10 FBXW4 FBXW5 FBXW7 FCER1A FCER1G FCGBP FCGR1A FCGR2A FCGR2C FDCSP FDXR FEM1C FEN1 FERMT1 FERMT3 FEZ1 FFAR2 FFAR4 FGA FGB FGD5 FGF1 FGF12 FGF18 FGF19 FGF2 FGF5 FGFBP1 FGFR3 FGFR4 FGG FHDC1 FHIP2B FHL3 FIBIN FIBP FILIP1L FKBP2 FKBP4 FKBP5 FKBPL FKRP FLACC1 FLCN FLNB FLRT2 FLT3LG FLYWCH1 FMOD FMR1 FN1 FNDC4 FOLR1 FOLR3 FOS FOSB FOSL1 FOSL2 FOXA2 FOXC2 FOXD2 FOXD3 FOXD4 FOXM1 FOXN2 FOXO3 FOXP3 FOXQ1 FOXRED2 FPR1 FRS2 FSD1L FSIP1 FST FSTL1 FSTL4 FTH1 FTO FURIN FUT1 FUT2 FUT3 FUT4 FUT8 FUZ FYB1 FYB2 FYN FZD2 FZD4 FZD5 FZD7 FZD8 G0S2 G6PC2 G6PD GABARAPL2 GABRE GABRP GADD45A GADD45G GAK GAL3ST1 GALM GALNT1 GALNT12 GANAB GAPT GARIN1A GARIN1B GAS2L3 GAS6 GASK1B GATA2 GATA3 GATA6 GATM GBP1 GBP2 GBP3 GBP4 GBP5 GBX2 GCA GCH1 GCHFR GCKR GCLC GCLM GCNA GCNT3 GCNT4 GCSAM GDF15 GDPD3 GEM GFPT2 GIGYF1 GIMAP2 GINS2 GINS4 GIPR GK GLCCI1 GLIPR1 GLRX GLT8D1 GLYATL2 GMPPA GMPR GNA13 GNAT2 GNB4 GNG10 GNRH1 GOLGA6C GOLGA7B GP1BA GPANK1 GPAT3 GPATCH11 GPBP1 GPC1 GPCPD1 GPIHBP1 GPM6B GPNMB GPR141 GPR142 GPR156 GPR162 GPR180 GPR3 GPR35 GPR37 GPR55 GPR84 GPR88 GPRASP1 GPRC5A GPX2 GRAMD2B GRAP2 GRB10 GRB2 GREM1 GRHL1 GRHL3 GRIP2 GRPEL2 GRTP1 GSAP GSDMD GSK3A GSK3B GSN GSTA2 GSTM4 GTF2B GTF2IRD2B GTF3C4 GTPBP1 GTSE1 GTSF1 GUCA1B GUCD1 GUCY1A1 GUCY1A2 GUCY1B1 GULP1 GYPC GZF1 H1-3 H1-4 H2AC13 H2AC15 H2AC25 H2AJ H2AX H2BC11 H2BC12 H2BC13 H2BC18 H2BC21 H2BC26 H2BC4 H2BC6 H2BC7 H2BC8 H2BC9 H3-5 H3C10 H3C4 H3C6 H4C5 H4C9 HABP2 HACD2 HADH HAMP HAND1 HAP1 HAPLN3 HARS2 HAS2 HAS3 HASPIN HAT1 HAVCR2 HBA1 HBA2 HBB HBD HBE1 HBEGF HBG2 HBM HBP1 HCAR2 HCAR3 HCFC1R1 HCFC2 HDAC11 HDAC2 HDAC9 HDHD5 HDX HECW2 HELZ2 HEMGN HEPHL1 HERC5 HERC6 HERPUD1 HES1 HES4 HES5 HES6 HES7 HESX1 HEXD HEY1 HFE HHAT HIF1A HILPDA HIP1R HIPK3 HIVEP1 HIVEP2 HIVEP3 HJURP HK2 HLA-A HLA-B HLA-C HLA-DMA HLA-DMB HLA-DOA HLA-DOB HLA-DQA1 HLA-DQB1 HLA-DRA HLA-DRB1 HLA-DRB5 HLA-E HLA-F HLX HMBS HMCES HMGA1 HMGN5 HMMR HMOX1 HNRNPA0 HNRNPLL HNRNPU HOGA1 HOPX HOXA1 HOXB13 HOXC10 HOXC9 HOXD11 HP HPDL HPGD HPR HPSE HR HRAS HRC HRG HRH1 HRH3 HROB HS3ST1 HS3ST2 HS3ST3A1 HYCC2 SACK1A SACK1D SACK1H SIRAL2 TSLIG3C
Column: Table1.XLSX-Table_S2-Unnamed_5
Caption: Click here for additional data file

Genes (454): HACL2 HS3ST3B1 HS3ST6 HSD11B1 HSD11B2 HSD17B1 HSD17B14 HSD17B2 HSD17B3 HSD17B8 HSF2 HSH2D HSPA1A HSPA1B HSPA1L HSPA2 HSPA5 HSPA6 HSPA8 HSPB8 HSPD1 HUNK HYAL1 HYOU1 IBA57 ICAM1 ICAM4 ICAM5 ICOS ICOSLG ID1 ID2 ID4 IDI1 IDO1 IDS IDUA IER2 IER3 IER5 IFFO1 IFI16 IFI27 IFI27L2 IFI30 IFI35 IFI44 IFI44L IFI6 IFIH1 IFIT1 IFIT2 IFIT3 IFIT5 IFITM1 IFITM10 IFITM2 IFITM3 IFNAR1 IFNAR2 IFNB1 IFNG IFNL1 IFNL2 IFNL3 IFNL4 IFRD1 IGF2 IGF2R IGFBP1 IGFBP3 IGFBP5 IGFBPL1 IGFL1 IGFN1 IGLL1 IGLL5 IGSF6 IKBKB IKBKE IKBKG IKZF3 IKZF5 IL10 IL10RA IL11 IL12A IL12B IL12RB1 IL12RB2 IL13 IL13RA2 IL15 IL15RA IL16 IL17A IL17C IL17RB IL18 IL18R1 IL18RAP IL1A IL1B IL1R2 IL1RAP IL1RN IL2 IL20RB IL21 IL21R IL22 IL22RA1 IL23A IL23R IL24 IL27 IL2RA IL2RB IL2RG IL32 IL33 IL33R IL36G IL3RA IL4 IL4I1 IL4R IL5 IL6 IL6R IL6ST IL7 IL7R IL9 ILDR1 IMPA1 ING1 INHBA INHBB INHBE INO80D INPP5A INSL3 INSL4 INTS11 INTS6 IPCEF1 IPO11 IQCC IQCN IRAG2 IRAK1 IRAK2 IRAK3 IRAK4 IRF1 IRF2 IRF2BPL IRF3 IRF4 IRF6 IRF7 IRF8 IRF9 IRS2 IRX3 IRX5 ISG15 ISG20 ISOC2 ITCH ITFG2 ITGA1 ITGA11 ITGA2 ITGA2B ITGA3 ITGA5 ITGA7 ITGA9 ITGAM ITGAV ITGB3 ITGB3BP ITGB7 ITIH3 ITIH4 ITPA ITPKB ITPKC ITPR1 IVL JAK1 JAK2 JAK3 JCHAIN JMJD7 JRK JUN JUNB JUND KALRN KANK2 KAT5 KBTBD7 KBTBD8 KCNAB1 KCNAB2 KCNAB3 KCND3 KCNE4 KCNH3 KCNH7 KCNJ11 KCNJ14 KCNJ15 KCNJ16 KCNJ2 KCNK2 KCNK5 KCNN1 KCNQ3 KCNQ4 KCNS3 KCNV1 KCP KCTD12 KCTD20 KDM6B KDM7A KDR KEAP1 KEL KIAA0040 KIAA1217 KIAA1549L KIF11 KIF12 KIF14 KIF15 KIF17 KIF18B KIF20A KIF20B KIF21B KIF24 KIF26A KIF2C KIF4A KIF6 KIFC1 KIFC2 KIT KLF1 KLF10 KLF11 KLF15 KLF2 KLF4 KLF5 KLF6 KLF7 KLF9 KLHDC3 KLHDC7A KLHDC7B KLHDC8B KLHL3 KLHL4 KLK1 KLK10 KLK11 KLK12 KLK13 KLK14 KLK7 KLK8 KLKB1 KLRC2 KMO KMT2E KMT5C KNG1 KNL1 KPNA5 KREMEN1 KRT15 KRT16 KRT17 KRT19 KRT24 KRT34 KRT4 KRT5 KRT6B KRT75 KRT78 KRT8 KRT81 KRTAP17-1 KRTAP2-3 KRTAP29-1 KRTAP5-1 KSR2 LACC1 LAG3 LAMA2 LAMA4 LAMC2 LAMP3 LAMTOR3 LAP3 LARP1 LASP1NB LAT LAT2 LBHD1 LBP LCE3D LCK LCN10 LCP1 LCP2 LDB1 LDB2 LDHAL6B LDLR LDLRAD4 LEAP2 LEPR LETM1 LGALS2 LGALS3BP LGALS4 LGALS7B LGALS9 LGMN LHB LIF LIFR LIG4 LILRA1 LILRA4 LILRA5 LILRA6 LIMCH1 LIMD2 LIMS3 LIN52 LINGO1 LINS1 LIPG LLGL2 LMBR1L LMCD1 LMF1 LMNB1 LMNTD2 LMO2 LMO4 LMTK3 LNPEP LOC389831 LOX LOXHD1 LPA LPAR2 LPIN1 LPL LRATD2 LRG1 LRIG2 LRP2 LRP2BP LRP3 LRRC2 LRRC20 LRRC3 LRRC45 LRRC47 LRRC66 LRRCC1 LRRN3 LSMEM1 LSR LST1 LTA LTB LTBR LURAP1L LY6D LY6E LY6G6F-LY6G6D LY6K LY96 LYN LYNX1 LYPD3 LYPLA1 LYRM4 LYSMD2 LYSMD3 LZTR1 MAB21L4 MACF1 MACROD2 MADD MAF MAF1 MAFA MAFB MAFF MAFG MAFK MAGOHB MAGT1 MALT1 MAMDC2 MAMDC4 MAN1A1 MAN1A2 MAN1B1 MAN2A1 MAOB MAP1LC3B MAP2 MAP2K1 MAP2K2 MAP2K6 MAP3K11 MAP3K12 MAP3K14 MAP3K7CL MAP3K8 MAP7D2 MAPK1 MAPK10 MAPK12 MAPK3 MAPK8 MAPK8IP2 MAPRE2 MAPRE3 MARCHF3 MARCHF4 MARCKS MARCKSL1 MAS1 MASP2 MAST4 MASTL MATCAP1 MATCAP2 MATN2
Column: Table1.XLSX-Table_S2-Unnamed_7
Caption: Click here for additional data file

Genes (458): ASPNAT CIMAP1B COXFA4L2 MAVS MB MB21D2 MBIP MBOAT7 MCF2L MCL1 MCM10 MCM2 MCM4 MCM5 MCM7 MCTP1 MCUB MDC1 MDM4 MECOM MED13 MED26 MED30 MEF2C MEGF6 MEIS1 MESP1 METRN METRNL METTL3 MEX3A MEX3B MEX3C MFAP1 MFAP3L MFNG MFSD2B MGAT1 MGAT2 MGAT4A MGAT4B MGAT4C MGAT5 MGAT5B MIB1 MICAL2 MICAL3 MICB MIER1 MIER3 MIIP MINAR1 MINDY4 MKRN3 MLH3 MLKL MLST8 MLXIP MMP1 MMP10 MMP13 MMP17 MMP24 MMP25 MMP28 MMP3 MMP8 MMP9 MMRN2 MN1 MND1 MOAP1 MOB3C MOGS MORC3 MPEG1 MPHOSPH10 MPIG6B MPLKIP MRC2 MREG MRGPRX3 MRM1 MRNIP MROH6 MRPL12 MRPL27 MRPL42 MRTFA MS4A14 MS4A7 MSANTD1 MSANTD3-TMEFF1 MSC MSRB1 MSRB2 MST1R MSX1 MSX2 MT1X MT2A MTFR1 MTFR2 MTHFD2 MTMR11 MTOR MTSS1 MTURN MUC13 MUC15 MUC16 MUC20 MUC21 MUC4 MUC5B MUC6 MUTYH MVB12A MVK MX1 MX2 MXD1 MXD3 MXD4 MXRA5 MYBL2 MYD88 MYEOV MYH3 MYL9 MYLIP MYLK MYLK2 MYLK3 MYNN MYO1A MYO1D MYO5B MYO7A MYOD1 MYOF MYPN MYSM1 MYZAP MZB1 MZF1 N4BP1 N4BP3 NAA16 NAALAD2 NAE1 NAGK NAGLU NANOS1 NAP1L3 NAV2 NAV3 NBEAL1 NBEAL2 NBN NBPF10 NBPF20 NCALD NCAPG NCAPG2 NCAPH NCAPH2 NCCRP1 NCF1 NCF2 NCOA4 NCOA7 NDRG3 NDST1 NDUFA1 NDUFA13 NDUFA2 NDUFA3 NDUFAF1 NDUFB10 NDUFB9 NDUFC2 NDUFS7 NDUFS8 NEB NEBL NECAB2 NECAB3 NECAP1 NECTIN3 NECTIN4 NEDD4 NEDD4L NEDD9 NEFM NEIL1 NEIL3 NEK2 NES NEU3 NEURL1 NEURL1B NEURL3 NEXN NFATC1 NFATC2 NFATC3 NFE2L2 NFE2L3 NFIL3 NFKB1 NFKB2 NFKBIA NFKBID NFKBIE NFKBIZ NGEF NGFR NHERF4 NHLH1 NIBAN1 NID1 NID2 NIM1K NIPAL1 NIPAL4 NKIRAS1 NKRF NKX3-1 NLGN1 NLRC5 NLRP1 NLRP3 NLRX1 NME1 NMI NMNAT2 NOCT NOD1 NOD2 NOMO1 NOMO2 NOMO3 NOS1 NOS3 NOTCH2NLA NOTCH3 NOX1 NOXA1 NOXRED1 NPBWR1 NPC1 NPC1L1 NPFF NPHS1 NPIPB15 NPPA NPR1 NPTX1 NPW NQO1 NR1D1 NR1D2 NR1I2 NR4A1 NR4A3 NRCAM NRG1 NRG4 NRGN NRIP1 NRIP3 NRN1 NRP1 NRSN2 NRXN3 NSD2 NSRP1 NT5C3A NT5E NT5M NTAQ1 NTNG2 NTRK1 NTS NUAK1 NUAK2 NUB1 NUDCD1 NUDT14 NUDT16L1 NUDT3 NUDT8 NUF2 NUP98 NUPR1 NUSAP1 NUTM2D NXT1 NXT2 OAS1 OAS2 OAS3 OASL OBSL1 ODC1 OGFR OIP5 OIT3 OLFM2 OLFML2A OLFML3 OLR1 OPA1 OPLAH OPN3 OPRL1 OPTN OR11L1 ORAI2 ORC1 ORC5 OSBP2 OSBPL5 OSBPL7 OSMR OSR1 OSR2 OTUB2 OTUD1 OTUD3 OVCA2 OVGP1 OVOL1 OXTR P2RX4 P2RY10 P2RY12 P2RY13 P2RY14 P2RY6 P4HA1 P4HA2 PABIR2 PABIR3 PACSIN1 PADI1 PADI2 PADI3 PALM PALM3 PALMD PALS2 PAMR1 PANX1 PAOX PAPPA PAPSS2 PAQR8 PARD3B PARP10 PARP12 PARP14 PARP16 PARP2 PARP4 PARP6 PARP8 PARP9 PAX5 PBX1 PBXIP1 PCDH1 PCDH7 PCDHA4 PCF11 PCGF2 PCGF5 PCID2 PCK1 PCK2 PCLAF PCYT2 PDCD1LG2 PDE4B PDE5A PDE6H PDF PDGFB PDGFD PDGFRL PDK2 PDK4 PDPK1 PDZD2 PDZK1IP1 PEG10 PER1 PER2 PER3 PF4 PF4V1 PFDN2 PFKFB4 PGF PGLYRP2 PGLYRP4 PGM2L1 PGPEP1 PHACTR3 PHACTR4 PHB1 PHB2 PHETA1 PHEX PHF11 PHF21B PHF24 PHGDH PHLDA1 PHLDB1 PHLDB2 PHLDB3 PHPT1 PI3 PI4K2B PIAS1 PID1 PIGQ PIGR PIK3AP1 PIK3C2B PIK3C3 PIK3CD PIK3IP1 PIK3R1 PIK3R3 PIK3R4 PIM1 PIMREG PINLYP PITPNC1 PKDCC PKIB PKMYT1 PKP1 PLA1A PLA2G4C PLA2G4E PLA2G4F PLA2G6 PLAAT2 PLAAT4 PLAC8 SLC68A1 SLC71A1 TMT1A TMT1B
Column: Table1.XLSX-Table_S2-Unnamed_9
Caption: Click here for additional data file

Genes (471): PLAT PLAU PLAUR PLBD1 PLBD2 PLCB1 PLCG1 PLCH1 PLCL1 PLD4 PLD5 PLD6 PLEK PLEKHA4 PLEKHA7 PLEKHF1 PLEKHF2 PLEKHG2 PLEKHG6 PLEKHG7 PLEKHH3 PLEKHM1 PLEKHM2 PLEKHO2 PLK1 PLK4 PLLP PLOD2 PLSCR1 PLSCR4 PLXNA2 PLXNB3 PMAIP1 PMF1-BGLAP PML PMS2 PNLDC1 PNMA2 PNN PNP PNPT1 PNRC1 POC1B PODXL POLR3G POR POSTN POU2F2 POU3F1 PPARGC1A PPARGC1B PPBP PPFIBP2 PPM1E PPM1H PPM1J PPM1K PPP1R10 PPP1R13B PPP1R14A PPP1R14B PPP1R15A PPP1R15B PPP1R16B PPP1R3B PPP1R3C PPP2R2B PPP3CC PPP4R2 PPP4R4 PPP6R2 PPRC1 PPTC7 PRAF2 PRC1 PRDM1 PRDM16 PRDM8 PRDX1 PRELID1 PREX2 PRG3 PRG4 PRICKLE1 PRICKLE2 PRICKLE4 PRIM1 PRIMPOL PRKAB1 PRKCQ PRKCSH PRKD2 PRKG1 PRKG2 PRMT1 PROCA1 PRODH PRODH2 PROM1 PROS1 PROX1 PROZ PRPS1 PRR11 PRR14 PRR15 PRR15L PRR36 PRR7 PRSS27 PRSS3 PRX PSAP PSAT1 PSG5 PSMB10 PSMB3 PSMB8 PSMB9 PSME2 PSPN PSRC1 PSTPIP2 PTAFR PTBP2 PTCH2 PTEN PTGDS PTGER2 PTGER4 PTGS1 PTGS2 PTK2B PTPN6 PTPRD PTPRE PTPRH PTPRZ1 PTTG1 PTX3 PURA PVRIG PWWP3B PYCARD PYCR2 PYGM QKI RAB15 RAB17 RAB26 RAB2B RAB30 RAB33B RAB37 RAB39B RAB40B RAB5IF RAB8B RABGAP1L RAC1 RAD51 RAD51D RAD54L RAD54L2 RAD9A RADIL RAE1 RAET1E RAET1L RAF1 RALGAPA2 RALGDS RAMP3 RANBP17 RAP1GAP RAPGEF3 RAPGEF4 RAPGEFL1 RAPH1 RAPSN RARB RASA2 RASA3 RASAL1 RASD1 RASEF RASGEF1B RASGRF1 RASGRF2 RASGRP1 RASGRP2 RASGRP3 RASL11B RASL12 RASSF1 RASSF10 RASSF5 RASSF8 RB1 RBAK RBBP6 RBBP8NL RBCK1 RBFOX3 RBKS RBL1 RBM11 RBM15 RBM20 RBM39 RBM43 RBM48 RBMS3 RBP1 RBP4 RBP5 RBX1 RCAN1 RCOR2 RDH10 RDH14 RDM1 REC8 RECQL4 REG1B REL RELA RELB RELL1 REM2 REN REPS2 RERG RESF1 RET RETREG1 REX1BD REXO1 RFPL2 RFX2 RFXAP RGCC RGMB RGS16 RGS18 RGS2 RHCG RHEB RHEBL1 RHNO1 RHOA RHOB RHOBTB1 RHOF RHOH RHOV RHPN1 RIBC2 RICTOR RIF1 RIMS2 RIPK1 RIPK2 RIPK3 RIPOR2 RLF RLIM RLN1 RMI2 RNASE2 RNASE3 RNASE7 RNASEH2A RNASEK RND1 RNF11 RNF114 RNF122 RNF144A RNF144B RNF152 RNF169 RNF19B RNF208 RNF212B RNF213 RNF223 RNF31 RNF39 RNF43 RNF6 RNFT1 RNMT RO60 ROCK1 ROCK2 ROGDI ROM1 ROMO1 ROS1 RP2 RPA1 RPH3AL RPL36 RPL39 RPL8 RPN1 RPN2 RPS10 RPS27A RPS6 RPS6KA2 RPS6KL1 RPTN RPTOR RRAD RRAS RRM2 RSAD1 RSAD2 RSBN1 RSF1 RSPH4A RSRC2 RTKN2 RTL9 RTN4RL1 RTP4 RUFY4 RUNX2 RXRA RXRB S100A10 S100A11 S100A12 S100A13 S100A7 S100A8 S100A9 S100P S1PR5 SAA1 SAA2 SAA4 SALL1 SAMD4A SAMD8 SAMD9 SAMD9L SAMHD1 SASH1 SBNO2 SBSN SCARA5 SCARB1 SCG2 SCG5 SCGN SCIN SCN1A SCN3A SCN4A SCN7A SCNN1B SCO2 SCUBE2 SDC4 SDF2L1 SDK1 SDR16C5 SDS SDSL SEC14L2 SEC24A SECTM1 SEL1L SELE SELENBP1 SELENOP SELL SELP SELPLG SEMA3A SEMA3D SEMA3E SEMA3F SEMA4A SEMA4G SEMA6B SEMA7A SENP7 SEPHS1 SEPTIN10 SEPTIN4 SEPTIN7 SERF2 SERPINA10 SERPINA3 SERPINA5 SERPINA6 SERPINB1 SERPINB10 SERPINB2 SERPINB3 SERPINB4 SERPINB7 SERPINB8 SERPINB9 SERPINC1 SERPINE1 SERPINE2 SERPINF2 SERPING1 SERPINH1 SERPINI1 SERTAD2 SERTAD3 SETD7 SFN SFRP4 SFXN2 SGK1 SGMS2 SGO1 SGO2 SGPP2 SGSM2 SGSM3 SH2B3 SH2D1A SH3BGRL SH3PXD2B SH3RF2 SHC2 SHC4 SHCBP1 SHFL SHISA2 SHISA4 SHISAL1 SHOX2 SHTN1 SIDT1 SIGLEC12 SIM2 SIN3B SIRPB1 SIRPB2 SIRT1 SIX1 SIX4 SIX5 SKA1 SKA3 SKAP1 SKIC2 SKIL SKP2 SLA SLC10A6 SLC12A7 SLC15A3 SLC16A13 SLC16A14 SLC16A4 SLC16A6 SLC17A8 SLC18A3 SLC1A3 SLC22A1 SLC22A14
Column: Table1.XLSX-Table_S2-Unnamed_11
Caption: Click here for additional data file

Genes (461): IFT70A SLC23A1 SLC25A10 SLC25A11 SLC25A25 SLC25A27 SLC25A28 SLC25A29 SLC25A30 SLC25A34 SLC25A37 SLC25A39 SLC25A4 SLC25A44 SLC26A1 SLC26A3 SLC26A8 SLC26A9 SLC28A3 SLC29A4 SLC2A1 SLC2A12 SLC30A1 SLC35E2B SLC35E4 SLC37A2 SLC38A10 SLC39A1 SLC39A10 SLC39A4 SLC39A8 SLC3A1 SLC40A1 SLC41A2 SLC43A2 SLC44A4 SLC45A4 SLC46A1 SLC4A8 SLC51B SLC52A1 SLC52A3 SLC5A1 SLC5A11 SLC5A3 SLC5A5 SLC66A2 SLC6A12 SLC6A13 SLC6A14 SLC6A15 SLC6A19 SLC6A8 SLC7A11 SLC7A7 SLC8A2 SLC8B1 SLC9A1 SLCO2B1 SLCO4A1 SLCO5A1 SLFN11 SLFN12 SLFN14 SLFN5 SLITRK6 SLPI SMAD1 SMAD3 SMAD5 SMARCA4 SMARCA5 SMC4 SMCHD1 SMIM1 SMIM10 SMIM29 SMIM32 SMIM36 SMIM5 SMNDC1 SMO SMOX SMPD4 SMPDL3B SMTN SMURF2 SNAI1 SNAP25 SNCG SNIP1 SNPH SNRNP25 SNRPA1 SNX11 SNX12 SNX27 SOCS1 SOCS2 SOCS3 SOD2 SORBS1 SORCS2 SOS1 SOSTDC1 SOWAHB SOWAHC SOX13 SOX2 SOX21 SOX6 SOX9 SP100 SP110 SP140 SP140L SP6 SP8 SP9 SPACA9 SPAG5 SPATA20 SPATA2L SPC24 SPC25 SPDEF SPDYA SPEF1 SPHK1 SPI1 SPIB SPINK4 SPINK5 SPINK7 SPMAP2 SPOCD1 SPOCK1 SPOCK2 SPP1 SPRED1 SPRED3 SPRR1A SPRR1B SPRR2A SPRR2D SPRR2E SPRR3 SPRY2 SPRY4 SPSB1 SPSB3 SPTLC3 SPX SREK1 SREK1IP1 SRFBP1 SRGAP3 SRGN SRM SRP9 SRPK1 SRPK2 SRSF7 SSTR5 SSUH2 ST3GAL1 ST3GAL2 ST3GAL3 ST3GAL4 ST6GAL1 ST6GAL2 ST6GALNAC2 ST6GALNAC3 ST6GALNAC4 ST8SIA6 STAB2 STAP1 STARD10 STARD4 STARD5 STARD7 STAT1 STAT2 STAT3 STAT4 STAT5A STAT5B STBD1 STC1 STC2 STEAP1B STEAP3 STING1 STK17A STK26 STOML1 STOML2 STON1 STRBP STRIP2 STT3A STUB1 STX11 STXBP6 STYK1 SULT2B1 SUMO1 SUMO4 SUSD2 SUSD4 SUV39H1 SVEP1 SWI5 SWT1 SYN1 SYNE4 SYNGR4 SYNJ2 SYNM SYNPO SYNPO2 SYT1 SYT12 SYT16 SYT8 SYTL1 SYTL5 TACC3 TAF1 TAF1D TAF7L TAGAP TANK TAP1 TAP2 TAPBP TAS1R3 TAS2R14 TASL TATDN3 TBC1D15 TBC1D16 TBC1D22B TBC1D3L TBC1D8 TBCD TBK1 TBX1 TBX3 TBX4 TC2N TCAF2 TCERG1 TCERG1L TCF19 TCF25 TCIM TCN1 TCTN3 TDRD7 TEC TECTA TEDC1 TEDC2 TEF TENT2 TENT4B TENT5A TENT5B TEP1 TERT TESK2 TET2 TET3 TEX10 TEX14 TEX15 TEX29 TF TFAP2A TFAP4 TFCP2L1 TFEC TFIP11 TFPI2 TFRC TG TGFA TGFB1 TGFB2 TGFB3 TGFBI TGFBR2 TGFBR3L TGIF1 TGIF2 TGM1 TGM2 TGM5 THAP1 THAP10 THAP2 THAP3 THAP8 THBD THBS1 THEMIS2 THOC6 THSD1 TICAM1 TIGD3 TIMD4 TIMM10 TIMP2 TINCR TINF2 TIPARP TIPE3 TJP3 TK1 TLCD1 TLE4 TLK2 TLN2 TLR10 TLR2 TLR3 TLR4 TLR6 TLR7 TLR9 TLX2 TM4SF20 TM4SF4 TM6SF1 TM7SF2 TMC4 TMCC2 TMCC3 TMED7 TMEM106A TMEM125 TMEM140 TMEM150C TMEM154 TMEM156 TMEM158 TMEM160 TMEM170B TMEM171 TMEM176A TMEM184A TMEM208 TMEM217 TMEM229B TMEM255B TMEM37 TMEM45B TMEM47 TMEM62 TMEM70 TMEM71 TMEM86A TMPRSS13 TMPRSS2 TMPRSS4 TMPRSS9 TNC TNF TNFAIP2 TNFAIP3 TNFAIP6 TNFAIP8 TNFRSF10A TNFRSF11B TNFRSF18 TNFRSF1B TNFRSF21 TNFRSF9 TNFSF10 TNFSF13 TNFSF13B TNFSF14 TNFSF15 TNFSF18 TNFSF9 TNIP1 TNIP3 TNS1 TNXB TOMM70 TONSL TOP2A TOR1AIP1 TP53 TP53I3 TPD52L1 TPGS1 TPM2 TPO TPPP3 TPRN TPSB2 TRADD TRAF1 TRAF2 TRAF3 TRAF3IP3 TRAF5 TRAF6 TRAIP TRAK1 TRAM1 TRANK1 TRAPPC6A TRARG1 TREM1 TREML4 TREX1 TRIB1 TRIB2 TRIM14 TRIM2 TRIM21 TRIM22 TRIM25 TRIM26 TRIM36 TRIM38 TRIM45 TRIM47 TRIM5 TRIM56 TRIM69 TRIML2 TRIP6 TRMT9B TRO TROAP TRPC4 TRPM2 TRPV3 TSC1 TSC2 TSC22D3 TSC22D4 TSPAN17 TSPAN4 TSPAN7 TSR1 TSR2 TSSK3 TTBK2 TTC21A TTC38 TTC39A TTC39B TTC7A TTK UQCC5 WHR1
Column: Table1.XLSX-Table_S2-Unnamed_13
Caption: Click here for additional data file

Genes (287): TTLL11 TTPAL TUBA1C TUBA4A TUBAL3 TUBB1 TUBB3 TUBB4A TULP2 TUSC3 TWIST1 TXN TXNDC11 TXNDC5 TXNIP TXNRD1 TXNRD3 TYK2 TYMP TYROBP TYSND1 TYW1B UBA3 UBA52 UBA7 UBAP1L UBASH3A UBASH3B UBB UBC UBE2C UBE2I UBE2L6 UBE2S UBE2T UBQLNL UBXN2A UBXN2B UBXN7 UCN2 UCP2 UCP3 UGDH UGT2B28 UHRF1 ULBP1 ULBP2 ULK1 ULK3 UNC13B UNC13D UNC5B UNC93B1 UPK2 UPK3B UQCC3 USF1 USH1C USP12 USP18 USP43 USP49 USPL1 UTRN UVRAG VAMP1 VAMP2 VASN VAV3 VCAM1 VCP VDR VEGFA VEGFC VEZF1 VGF VGLL1 VHL VHLL VIL1 VLDLR VMO1 VNN1 VPS11 VPS16 VPS18 VPS33A VPS36 VPS37D VPS41 VPS54 VSIG10L VSIG2 VTCN1 VWA1 VWA5B2 VWA7 VWA8 VWF VXN WARS1 WAS WBP1 WDFY4 WDHD1 WDR18 WDR37 WDR53 WDR62 WDR74 WDR76 WDR90 WDR97 WFDC1 WFDC2 WFDC5 WHAMM WIPF1 WLS WNT10A WNT4 WNT5B WNT9A WRAP53 WTAP WWOX XAB2 XAF1 XBP1 XDH XIRP1 XKR9 XPC XRCC2 XRN1 XYLT2 YAP1 YJU2B YPEL3 ZAP70 ZBED2 ZBED6 ZBP1 ZBTB10 ZBTB17 ZBTB20 ZBTB21 ZBTB32 ZBTB37 ZBTB42 ZBTB43 ZBTB44 ZBTB49 ZBTB6 ZBTB7A ZC3H12A ZC3H12B ZC3H12C ZC3H12D ZC3H4 ZC3H7A ZC3HAV1 ZCCHC2 ZCRB1 ZDHHC11 ZDHHC19 ZDHHC24 ZEB2 ZFAND2A ZFAND2B ZFP36 ZFP36L1 ZFYVE1 ZFYVE26 ZFYVE27 ZKSCAN1 ZKSCAN8 ZMAT1 ZMYND15 ZNF101 ZNF107 ZNF112 ZNF117 ZNF121 ZNF136 ZNF14 ZNF143 ZNF160 ZNF184 ZNF211 ZNF219 ZNF221 ZNF222 ZNF229 ZNF248 ZNF257 ZNF26 ZNF267 ZNF280B ZNF292 ZNF296 ZNF317 ZNF324B ZNF331 ZNF34 ZNF347 ZNF367 ZNF385B ZNF395 ZNF398 ZNF428 ZNF432 ZNF436 ZNF438 ZNF44 ZNF441 ZNF442 ZNF446 ZNF451 ZNF460 ZNF461 ZNF462 ZNF467 ZNF473 ZNF484 ZNF488 ZNF490 ZNF496 ZNF503 ZNF524 ZNF543 ZNF547 ZNF551 ZNF554 ZNF555 ZNF557 ZNF567 ZNF57 ZNF596 ZNF597 ZNF608 ZNF614 ZNF615 ZNF620 ZNF624 ZNF627 ZNF639 ZNF654 ZNF660 ZNF665 ZNF669 ZNF687 ZNF692 ZNF696 ZNF697 ZNF699 ZNF701 ZNF714 ZNF726 ZNF736 ZNF764 ZNF77 ZNF776 ZNF778 ZNF782 ZNF79 ZNF799 ZNF8 ZNF800 ZNF805 ZNF821 ZNF830 ZNF837 ZNF844 ZNF862 ZNF90 ZNFX1 ZNHIT2 ZNRF2 ZP3 ZPLD1 ZSCAN18 ZSCAN31 ZSWIM8 ZUP1 ZWINT ZYG11B
Column: Table1.XLSX-Table_S2-Unnamed_15
Caption: Click here for additional data file

Genes (204): ABCA13 ADAM19 ADGRE3 ADGRG3 ADM ALOX5 ALPL ANGPT1 ANXA3 ANXA5 APOBEC3A AQP9 ARG1 ASGR2 BAG3 BCL6 C5AR1 CCL4 CCR1 CCR7 CD14 CD177 CD2 CD22 CD28 CD300E CD34 CD3E CD48 CD5 CD6 CD79A CD93 CDA CDK6 CEACAM1 CEACAM6 CEACAM8 CHI3L1 CHST15 CLEC4A CLEC4D CLEC4E CLEC7A CPA3 CPXM1 CR1 CRISP3 CX3CR1 CXCL16 CXCR1 CXCR2 CYP1B1 CYP4F3 CYTL1 DEFA1B DNAJB1 DUSP2 DYSF ECE1 ELAPOR1 EXT1 F5 FAM20A FCAR FCGR3A FCGR3B FCMR FCN1 FCRL1 FCRL3 FFAR2 FGR FLT3 FLVCR2 FOLR3 FPR1 FPR2 G0S2 GADD45B GIMAP7 GLT1D1 GPR18 GPR65 GPR84 HCAR2 HCAR3 HK3 HP HPGDS HPSE HRH2 HSPA1A HSPA1B HSPA6 ICOS IER3 IFNG IGF2R IGSF6 IKZF3 IL10RA IL18RAP IL4R IL7R IPCEF1 IQSEC1 ITGAM ITGAX ITK JAML JUNB KCNJ15 KIT KLRB1 KLRD1 KLRF1 LCN2 LEF1 LILRA1 LILRA5 LILRB1 LILRB2 LILRB3 LIPN LRP1 LRRC25 LRRK2 LTB LTF LY96 MAMDC2 MCEMP1 MGAM MMP8 MMP9 MPEG1 MS4A1 MS4A4A MYB NCF2 NLRC4 NUAK2 OLFM4 P2RY13 PADI2 PADI4 PF4 PFKFB3 PGLYRP1 PI3 PI4K2A PILRA PLAUR PLBD1 PLEKHG1 PPBP PRSS57 QPCT RAB31 RETN RGS2 RUBCNL S100A12 S1PR1 S1PR3 SCIMP SERPINA1 SGK1 SGSH SIGLEC14 SIGLEC9 SIRPB1 SIRPD SIRPG SLAMF7 SLC11A1 SLC16A6 SLC2A3 SLC43A2 SLC44A2 SLCO4C1 SLPI SMIM24 SMPDL3A SNAI1 STEAP4 SULF2 SYNE1 SYNE2 TCN1 TFPI TLR8 TNF TNFAIP6 TNFRSF1B TREM1 TREML2 TUBB1 UGCG VCAN VNN2 WIPI1 ZFP36L1
Column: Table1.XLSX-Table_S4-Table_S4_Differentially_expressed_genes_were_identified_based_on_GSE114868_databases
Caption: Click here for additional data file

Genes (18): ADAM19 BAG3 C5AR1 CRISP3 CYTL1 FFAR2 HSPA1B IGF2R ITGAM LILRA1 LILRA5 LTB MPEG1 NCF2 PF4 PPBP TNF TNFRSF1B
Column: Table1.XLSX-Table_S8-Table_S8_Prognosis-related_genes_were_recognized_by_univariate_Cox_regression_analysis
Caption: Click here for additional data file

Paper: PMC9485716
